Gene lists read by software from the paper's tables and supplementary files (Rummagene). Names were converted to human gene symbols, whatever the organism studied; row order is not kept.

Genes (7): ATM, GGT1, QPCT, GAA, MPG, AGT, DOCK11
Column: 12936_2019_Article_2984.nxml--Nucleotide_mutation
Caption: nested PCR, and sequencing was successfully performed using 319 P. falciparum samples collected from **2**  Polymorphisms observed in the K13-propeller gene of Plasmodium falciparumTGTATAACGACTTACGCTTCTGTGGAAAAGAGT

Paper: PMC6794752
